Paper: PMC7914175
Gene lists read by software from the paper's tables and supplementary files (Rummagene). Names were converted to human gene symbols, whatever the organism studied; row order is not kept.

Column: v1.xml-Table_1-Unnamed_0
Genes (23): ATF1, BHLHE40, CEBPD, CHURC1, DBP, DMBX1, ELK4, GLIS2, HES5, HMX1, KLF11, MAFG, MLX, NEUROG2, NFE2, NHLH2, POU3F4, POU4F3, RREB1, SIX3, SOX1, SOX2, SOX3
